Paper: PMC3652042
Source: Rummagene, which extracts columns of genes from supplementary tables. Genes are given as human symbols even where the study used another organism, and not in the table's order.

Column: aos0091-0219.nxml--Gene_symbol
Caption: endogenous reference and expressed relative to Optisol GS, which was arbitrarily chosen as calibrator (**Table 1**)  Primes used for real-time RT-PCRBCRPCX43–GAPDp63MKI67ECADp53
Genes (6): ABCG2, GAPDH, GJA1, OCLN, TP53, TP63

Column: aos0091-0219.nxml--Alias
Caption: endogenous reference and expressed relative to Optisol GS, which was arbitrarily chosen as calibrator (**Table 1**)  Primes used for real-time RT-PCRBCRPCX43–GAPDp63MKI67ECADp53
Genes (5): ABCG2, CDH1, GAPDH, GJA1, MKI67
